Paper: PMC5898373
Source: Rummagene, which extracts columns of genes from supplementary tables. Genes are given as human symbols even where the study used another organism, and not in the table's order.

Column: nihms938867.nxml--Discovery_meta-analysis_using_exome-array_component_81_412_T2D_cases_and_370_832_controls_from_diverse_ancestries
Caption: the 37 distinct signals, coding variation accounted for >80% of the aiPPA (Fig. 1, **Table 2**)  Posterior probabilities for coding variants within 99% credible set across loci with annotation-informed and functionally-unweighted prior based on fine-mapping analysis performed using 50,160 T2D cases and 465,272 controls of European ancestryPPAMACF1MACF1 p.Met1424ValMACF1 p.Lys1625AsnFAM63AGCKRTHADATHADA p.Thr897AlaCEP68GRB14PPARGKIF9NBEAL2 p.Arg511GlyKIF9 p.Arg638TrpIGF2BP2WFS1ANKHPOC5PAM-PPIP5K2PPIP5K2 p.Ser1207GlyRREB1 p.Asp1171AsnRREB1 p.Ser1499TyrLPLSLC30A8GPSM1KCNJ11-ABCC8KCNJ11 p.Lys29GluABCC8 p.Ala1369SerPLCB3TPCN2CENTD2KLHDC5WSCD2HNF1A p.Ile75LeuHNF1A p.Ala146ValMPHOSPH9ZZEF1MLXTTLL6CALCOCO2 p.Pro347AlaSNF8 p.Arg155HisC17orf58CILP2TM6SF2 p.Leu156ProGIPRZHX3HNF4AMTMR3-ASCC2ASCC2 p.Pro423SerASCC2 p.Val123IleMTMR3 p.Asn960SerPNPLA3PARVB p.Trp37ArgPIM3IL17REL p.Gly70ArgPIM3 p.Val300Ala
Genes (32): THADA, MINDY1, PAX4, KLHL42, PIM3, LPL, TPCN2, MLX, CILP2, IGF2BP2, WSCD2, GPSM1, GIPR, POC5, MACF1, SLC30A8, WFS1, HLA-C, TTLL6, GRB14, GCKR, CEP68, PPARG, RREB1, PNPLA3, HNF1A, HNF4A, MPHOSPH9, KIF9, ZZEF1, ANKH, ARAP1

Column: nihms938867.nxml--Fine-mapping_meta-analysis_using_GWAS_50_160_T2D_cases_and_465_272_controls_from_European_ancestry
Genes (38): C17orf58, KIF9, RREB1, GCKR, MRPS35, TTLL6, ANKH, KCNJ11, THADA, MINDY1, ARAP1, PAM, GPSM1, SENP2, MLX, PAX4, WFS1, TM6SF2, TCF19, MACF1, PLCB3, SBNO1, SLC30A8, ASCC2, HNF1A, COBLL1, CEP68, PNPLA3, ZZEF1, WSCD2, HNF4A, LPL, TPCN2, GIPR, PIM3, ZHX3, POC5, PPARG

Column: nihms938867.nxml--Locus
Genes (44): THADA, PARVB, CALCOCO2, MLX, ANKH, GPSM1, CILP2, PPIP5K2, TTLL6, TM6SF2, RREB1, ZHX3, SLC30A8, PNPLA3, ZZEF1, CEP68, GCKR, ABCC8, HNF1A, LPL, C17orf58, SNF8, MINDY1, KIF9, KCNJ11, TPCN2, MACF1, PPARG, WFS1, ASCC2, PIM3, KLHL42, IL17REL, GRB14, MTMR3, MPHOSPH9, POC5, WSCD2, GIPR, IGF2BP2, PLCB3, ARAP1, HNF4A, NBEAL2

Column: nihms938867.nxml--Variant
Genes (36): ZHX3, HNF4A, ANKH, THADA, TTLL6, HNF1A, MRPS35, RREB1, SENP2, GCKR, WSCD2, MINDY1, MACF1, LPL, TM6SF2, PPARG, PAM, SBNO1, ASCC2, ZZEF1, SLC30A8, WFS1, CEP68, POC5, IL17REL, ARAP1, SETD2, GPSM1, KCNJ11, COBLL1, PLCB3, TPCN2, MLX, C17orf58, GIPR, PNPLA3

Column: NIHMS938867-supplement-2.xlsx-ST_10-Supplementary_Table_10_Summary_of_fine-mapping_analyses_with_functionally_unweighted_and_annotation-informed_prior
Caption: size 228,825 across five ancestry groups, performing both European-specific (EUR) and trans-ethnic (TE) meta-analyses (**Supplementary Tables 1 and 2**)
Genes (35): PPARG, ANKH, THADA, POC5, GRB14, ZZEF1, ZHX3, HNF4A, MLX, TTLL6, KLHL42, MPHOSPH9, LPL, MACF1, HNF1A, WSCD2, PIM3, ARAP1, PLCB3, IGF2BP2, PNPLA3, CILP2, PAX4, WFS1, RREB1, GPSM1, KIF9, GIPR, TPCN2, GCKR, MINDY1, HLA-C, C17orf58, SLC30A8, CEP68

Column: NIHMS938867-supplement-2.xlsx-ST_11-Unnamed_3
Caption: size 228,825 across five ancestry groups, performing both European-specific (EUR) and trans-ethnic (TE) meta-analyses (**Supplementary Tables 1 and 2**)
Genes (83): CENPW, ARAP1, GCK, IRS1, TM6SF2, ZBED3, GCKR, TMEM258, MTNR1B, HMGA2, ZZEF1, TLE1, MPHOSPH9, FAM13A, TTLL6, CMIP, TSPAN8, TCF7L2, POC5, PLEKHA1, NRXN3, PROX1, GLIS3, RREB1, CEP68, ANK1, GIPR, LPL, TFAP2B, SPRY2, ANKH, BPTF, BCL11A, MACF1, PAX4, ZHX3, ADCY5, PPARG, KIF9, PAM, MRAS, ANKRD55, MC4R, TMEM154, VEGFA, CDKAL1, MINDY1, KLF14, PEPD, DGKB, WFS1, KLHL42, HNF1B, FTO, PRC1, ADAMTS9, HORMAD2, BCAR1, PNPLA3, HMG20A, KCNQ1, JAZF1, PTPN9, GPSM1, IGF2BP2, HLA-C, PIM3, HNF4A, ZMIZ1, GRB14, HNF1A, ARL15, KCNJ11, SLC30A8, CCND2, PLCB3, MLX, TPCN2, THADA, ABO, NFAT5, MTMR3, WSCD2
